Paper: PMC10654398
Source: Rummagene, which extracts columns of genes from supplementary tables. Genes are given as human symbols even where the study used another organism, and not in the table's order.

Column: 41467_2023_42850_MOESM4_ESM.xlsx-Supplementary_Fig_4d-Unnamed_1
Caption: Source Data
Genes (25): ATM, ATR, ATRX, BRCA1, BRCA2, CDKN1A, CHEK1, CHEK2, DCLRE1C, EXO1, LIG4, MRE11, NHEJ1, PALB2, PRKDC, RAD50, RAD51, RBBP8, RNF168, RNF8, RPA1, RPA2, TP53BP1, XRCC5, XRCC6
